Paper: PMC5824948
Gene lists read by software from the paper's tables and supplementary files (Rummagene). Names were converted to human gene symbols, whatever the organism studied; row order is not kept.

Column: 41598_2018_22031_MOESM5_ESM.xlsx-Combined_Results-Unnamed_2; 41598_2018_22031_MOESM5_ESM.xlsx-Simulation_1-Unnamed_2; 41598_2018_22031_MOESM5_ESM.xlsx-Simulation_2-Unnamed_2; 41598_2018_22031_MOESM5_ESM.xlsx-Simulation_3-Unnamed_2
Caption: Case Study 4
Genes (9): BCL2, CAMK2G, XIAP, ZHX2, MDM4, MAP2K7, EGFR, PPM1D, AKT1
